Source: Rummagene, which extracts columns of genes from supplementary tables. Genes are given as human symbols even where the study used another organism, and not in the table's order.

Genes (7): ERMAP STK36 TFF2 MGAM TDO2 MTR CALR
Column: ijerph-17-09244.nxml--Unnamed_8
Caption: with low infant mortality compared to cities with medium and high infant mortality (D6). **Table 4**  Summarizes the central trend of the difference in values in percentage points (p.p.) by dimension in 2008 and 2016CategoryD1D2D3D4D5D6

Paper: PMC7764331
